Paper: PMC5769769 (part 3 of 3)
Source: Rummagene, which extracts columns of genes from supplementary tables. Genes are given as human symbols even where the study used another organism, and not in the table's order.

Column: supp_gad.307512.117_Supplemental_Table_S2.xlsx-YAP_ChIP-seq-Gene_Name
Caption: Supplemental Material
Genes (1456): XKR7, HSPG2, NEUROG3, SCUBE3, RPS21, LAMA5, PDE10A, AGTPBP1, ZBTB38, KRTCAP2, SLC45A3, ENTPD4, SETD3, LRFN3, VANGL2, CARHSP1, USP48, SH3BP4, SALL1, RBFOX1, LIMCH1, ITGA1, SPP1, ATP2A2, SOST, FOXP1, SERPINH1, NFATC1, LPAR2, POLR1G, RFLNA, PROC, PGRMC1, BCAM, CGNL1, EGFLAM, NR5A2, NEBL, RAB37, PTPN5, PLXNA1, SLC22A1, ACO1, WDFY3, TK1, EMX1, TCAF1, RGMB, YAE1, INSIG2, RIPOR2, ERCC2, LFNG, CREB3L1, FGF9, MUC2, IGF1R, MICAL2, BRD2, LIMK1, RHPN2, SPIDR, ACVR1C, MCAM, COL18A1, CD44, CCDC12, PPP2R2B, FLNC, MAMDC2, SPRY2, KCTD7, ROR2, C12orf56, GFPT2, CPT2, TDRP, GSC, MIMS2, NAV1, IL17RD, ATP5MG, ETS1, ANKRD6, STT3B, SHFL, COPS8, DCP1A, STMN1, MAD2L2, FRAT2, MVB12B, USP44, SLC38A4, CLEC18A, RPL23A, HIRIP3, TTYH3, ERC2, AKAP7, HIVEP3, SLC4A3, TEKTL1, PRDM11, CCDC33, ACTN4, CDH1, WFS1, ATP1B2, BARHL2, UCK1, PJA1, GADD45B, DGLUCY, AP3M2, FLNB, DTNA, SPOCK2, SCARB1, ADGRL2, PRAC1, EEF1A1, LRIG1, FAT1, GSG1, SMARCA2, RORA, KIF2B, NAP1L1, LAPTM4B, C1QL1, NAV2, FMNL3, TPM1, VPS13C, BCL9, LRRC8D, SEMA3E, CDON, WWOX, POU4F3, WNT3, CCDC42, GLRX2, BOD1, XIRP2, ZNF106, EFNA5, MACF1, SLC6A7, SH2D4B, IL1B, MTCL1, MFHAS1, IFT172, NOS1AP, PHLDB3, CACNG7, CPM, CCDC85C, MRM1, PKP4, NCOR2, NR3C2, AGPAT1, ABCG2, CSF1, RAB11FIP2, BACH2, TRIO, PAX7, FERD3L, SLC35B3, FOXI3, MRS2, MB21D2, LRRC70, RRAS, AFG3L2, JDP2, CORO2B, SNX8, BBX, HACD1, PTGIS, B3GNT7, KLF15, KDM4C, PRKAG2, SYNCRIP, PHLDB1, PHAX, ZNF292, HOXB6, MC5R, ARID3A, ANKRD65, KIF5B, S100A7, GRID2, EMP1, CSNK1G3, ADAMTSL2, SIPA1L2, UNC5D, RASSF3, LOXL4, RBMS3, KLHL3, PIP5K1A, LRFN5, C8orf58, BCL2, ZFHX2, C10orf105, KANSL1, CRYBG2, CLDN9, HIPK2, SLC7A5, NEGR1, SLC29A2, NAP1L5, AKIP1, CPNE1, MAF, CTAG1A, NXPE2, ZNF521, SIM2, CEACAM16, TNNT2, CTNNB1, NUAK1, ACTC1, NKAIN2, ACAA2, BCL11A, ANGPT2, ADHFE1, TFDP3, GFRA1, ARHGAP27, EFCAB11, FZD7, NXPH2, RMI2, RHO, SLC2A1, EXT1, SHISA9, EPB41L1, SYBU, RPS6KC1, WBP1L, TENM2, KCTD10, GCNT4, TNK2, ETV4, TFCP2L1, SEL1L3, FLT1, SPIN1, EEF1E1, PDGFA, LATS2, RARRES2, RPP21, AGXT2, YTHDC2, LIN28A, GRIN2A, CACHD1, BCL11B, RRM2, IFFO2, NAA20, SACK1H, KLF9, MAPK8IP2, SORBS2, COBL, HMHB1, LHFPL7, LIN54, CABP1, VPS13A, SOS1, ZNF169, RIT2, SPPL2A, RGS9, SPHKAP, ZFHX3, KLK8, RIN3, MYOZ1, CEP43, CSRP1, NFKBIZ, MYL9, MADD, ST3GAL4, PLEC, CDH20, WDR5, KCNQ2, DDAH1, NIFK, PDE9A, FAM107A, EFNB2, SIX4, PRM1, ALX4, MMEL1, DYM, ZFYVE28, BMP2K, ZNF701, PPP1R16B, SYN3, SLC1A3, RASL11B, HERPUD2, PALM2AKAP2, PPP6R3, MPV17L, FLOT1, FABP5, BAGE, ZNF217, CBFA2T3, GAD1, WWP2, DAG1, COXFA4, MRGPRX1, ACAN, CLEC2L, PIGP, FER1L6, AACS, SEMA4A, KLF5, DACH1, SPAAR, RSU1, RNF19A, CCN6, CASP6, SATB1, TMEM200B, SQOR, TCF7, AAMDC, TRAK1, IQSEC1, HLA-DMA, NFASC, LRRFIP1, HAS2, STN1, ALPP, S100A6, EML4, ICAM2, CADM1, FRAS1, SARAF, IZUMO3, EID3, HOOK2, RBM17, ANXA2, GPRC5B, ZFP64, PHLDA3, ITIH5, PRDM9, NUAK2, AP1G1, ZNF181, SYT17, CHST11, RMND5B, BAG2, SMAD6, SLC47A1, MAB21L4, SMYD2, NOX4, LHX5, TPST2, TEAD4, REP15, YPEL3, KDF1, TICAM1, CENPV, NTMT1, SST, VASN, MUC4, ARHGEF10L, RHBDF1, USP50, STUM, GPC6, GAB2, ATL2, IQUB, TMEM98, FAM124A, AXIN2, CDX2, GPC4, LMF1, SSU72, TINAGL1, PTN, ACOT11, TRPA1, ZNF423, KMT5B, CYBRD1, GFOD1, SALL3, NHSL3, TSPAN18, HNRNPD, GCOM1, PPARD, PLA1A, RGS3, CYP8B1, LYRM9, CALD1, ARHGAP12, FOXI2, WTIP, DYRK1A, PIM1, ADCY8, GNA14, NPAS4, ARPP19, ETAA1, ID4, CDS1, RORB, KLHDC7A, ADNP2, ARHGEF17, PFKFB3, SNRPN, NR4A1, TPBGL, GRIN2B, HOXC13, MRPL12, SPSB4, LPP, STING1, SORL1, OBSL1, ARHGEF7, FERMT2, TEX19, PPP1CC, COL26A1, AP2A2, PBX1, CBLN2, SEC63, SMIM23, ZNF648, GPR31, MESP1, ICE1, UNC13A, CDH19, KNG1, SP8, DAPK1, PRIMA1, TSPAN4, SIPA1L3, SMIM20, OSTF1, FOXH1, TULP3, RUNX1, DUXA, PRICKLE2, XYLT1, YWHAQ, RSRC2, PARP12, KIRREL1, C6orf52, RANBP3L, LSM14A, CFAP300, CCN1, PROK2, IL1RAP, SHISA5, CRX, TBC1D3E, KCNK17, NDUFS6, CYP24A1, KCNH8, ZNF621, CBX7, YTHDC1, LILRB5, GET1, KIAA1217, SOWAHC, ODF1, MRTFB, TARS1, MTSS2, GPR32, TMEM171, H2AC15, CCND1, SCGB3A2, CPNE4, ZDHHC1, SYNJ2, POU4F2, SPMIP3, LRMDA, SLC25A25, LAIR1, TMEM170B, MYO18A, CIRBP, RPS16, CUX1, KIF4B, GLIPR1L1, CYFIP1, ITGB5, DNTT, SDK1, B3GALT4, TFAP2D, LRRC37A, PCNX3, IRF8, VRTN, RNF144A, MYBPC3, TMEM114, PDGFB, RPS19BP1, TUBB2A, RCOR2, TIAM2, CUEDC1, CCDC102A, CAPN2, CUX2, PTPRJ, LDB1, RASAL2, PTPRK, SLC30A8, GABRB3, AKIRIN1, FCHO2, PARP8, BCAR1, GRIK4, KCNB1, HAL, SULT2B1, SYT1, TUBB6, INAVA, TET1, SLC25A26, RRM1, HIP1, TJP1, C18orf54, SYTL2, SH3GL1, ZNF491, CACNG4, ZC3HC1, APOM, GAS2L1, GDNF, LRATD2, SP9, YWHAG, SNTA1, FHIP1A, ENPP6, CPA5, GAN, LRCH3, DUSP5, OSBPL9, RNF43, LRP6, TCF3, DNMT3A, TEAD1, ZFPM2, HEXIM1, CCDC60, LRRC4C, ZCCHC4, SRP68, HAS3, APCDD1L, FOSL1, CHRNB1, SLC22A16, MIS18BP1, TRAM2, WNT2B, PARP11, RASD2, TNS4, CDC14C, ZHX2, DDR1, ABAT, PDHB, CMIP, RAB11FIP4, TGOLN2, SINHCAF, NSUN4, LEMD2, SIAH1, HEXIM2, LRP4, MCFD2, NCK2, MBL2, TAGLN, GINS1, KANK4, FOXI1, NEMF, MYOF, MTA2, GSE1, TACR3, PAX1, RHOC, ASIC2, SMAD2, SUN5, TNIK, ZNF843, SP2, TSHZ3, ZSWIM4, KCTD11, PSMG4, TCF4, GNB1L, PEPD, PCDH11X, RNF122, PRDM10, SEMA3A, DOCK5, ARL4C, FZD4, BUB1, SLC2A3, TIMCC, NES, NHSL1, FOXK1, PAX8, GPATCH2L, NT5C2, SAT2, PARPBP, ZNF536, LDB2, KLHL35, LRRC4, INIP, DENND1A, POU5F1, GPR6, ID3, TEAD3, NDRG1, KREMEN1, TSN, PLAGL1, BMPER, TM4SF18, PTPRZ1, YTHDF2, DSCAML1, DTD2, CEP170B, CCSER2, CHD6, ATG7, KPNA2, CDH13, TRAPPC14, ELF3, EOMES, CEP85L, NECTIN2, GTF2IRD1, PAPLN, HMX3, CARS2, SYNDIG1L, MGAT1, DAB1, NEUROD6, GABBR1, KBTBD8, CBS, PSORS1C2, VEPH1, LYZL1, UST, IGDCC3, RIMBP2, THOC6, CCND2, MN1, SEMA6D, BYSL, WIPF1, NXNL2, CRISPLD2, CHRM5, HYDIN, PTPN1, MCC, PTPN2, AKNA, SLC3A2, FBLN1, ALX1, DPP6, MYCL, KAZN, LRBA, SCRN1, PCDH9, CRTAP, UBE2V2, ITPRID1, PHYKPL, PTPRM, COA1, EBPL, KNDC1, TMEM53, MPPED2, PIF1, PPFIBP1, BRMS1L, SPTAN1, ATXN7L1, DAPK3, WDR25, TEF, KCMF1, EPHX3, ATP1A4, HSPBAP1, P4HTM, MEAK7, ANKS6, IRAK1BP1, PDYN, DENND5A, CLDN23, CXCR4, NRCAM, GNPDA2, SETX, GALNT17, EDN1, KRT18, LRRK1, EMSY, MYO1C, MEGF9, TRMT61A, SND1, PRKCG, SOCS3, OPTC, CCDC183, STRA6, ITSN1, RIN1, SALL2, RHBDL3, RFX8, FEM1C, DGCR6, XPO1, SLC36A1, JADE2, NTPCR, RALY, ZFP36L2, SMAD7, ZMAT4, CDKN2B, ROCK2, PTPN14, CLEC16A, HMGB4, MYO1B, FXYD4, RUNX2, MYEF2, RGS5, CTSV, GRHL2, BNC2, SNAPC2, MUCL3, DPYSL2, FGF2, DCLK1, PSPC1, AMOTL2, VXN, SLC8A3, SERTAD2, CCN2, LGALS8, RFXAP, IL20RB, SHB, SHCBP1L, STEAP2, PCDH7, DLX6, TGIF2, AHCYL2, ANO6, ENO1, CENPN, KRAS, RAB11FIP1, RUNX1T1, SNX31, CEP63, ABTB1, LHX4, DLG5, OLFM3, RNF133, AJUBA, TAF3, SLC25A4, BRINP1, GPR19, DHX36, CACNA1I, THBS1, ULK4, H3C6, PTK2, RAP2A, GPR176, BAIAP2L2, BPNT2, PYROXD2, KLHL14, CRHR1, ABHD5, MDM4, TMEM174, TLR10, CDC6, CABLES1, RESF1, CD47, CRISP1, PTPRR, TMEM59L, DPPA2, NTN1, KIF3C, GLI1, DSCAM, SECISBP2L, KLC2, NOG, TNS1, LRRC10B, SNX7, KIF13B, STPG4, SET, IER3IP1, CEMIP2, ADNP, SPRY1, CLIC5, PEBP4, R3HDML, MACO1, LGALSL, JAG2, HMGA1, STIM2, SNX9, SLC1A5, ATP6V1G1, FOXB1, COL1A2, EML1, ERBB2, CADM4, CNTNAP5, DHDDS, AP2S1, RRAS2, HS3ST4, CWC22, MFAP1, STK10, FBXW11, CHAF1A, DEK, PXN, FEZF2, DAB2, TBX3, OAZ2, DUSP6, SKA2, EBNA1BP2, UBE2E1, CSRNP1, NFIX, MAML3, NRXN3, FGFBP3, CELF2, KCTD2, ETV3, MEIS3, RAPGEF1, CLNK, RASGEF1B, SMG6, TIFAB, SLC47A2, FAM131B, GLB1L, ZNF532, C17orf58, SLFN5, HOMER2, GRM4, MAP2K6, IRX3, KIF1A, KHK, ARHGEF10, KIAA0408, FLNA, ARSJ, MTNR1A, ZC3H12B, PSKH1, VCAN, GCNT1, CYRIB, HDAC7, EVX1, EPDR1, HELZ, SACM1L, FZD2, GAL, KLRG2, BCAS4, MAP3K1, PODXL, C11orf58, CCPG1, FAM111A, GPATCH11, TNPO2, ADAMTS16, ANKS1B, HDAC5, TBL1XR1, SOBP, AMMECR1L, CDH4, JUP, ZNRF3, CSNK1A1L, RAP1GAP2, FAM167A, MIDN, C1GALT1, NOS2, UTRN, SEMA5B, DGKK, CDHR2, SLCO3A1, SNUPN, NEDD1, FGF1, CHKA, REV3L, TRAF4, SHC1, STK25, SDHC, OLFM2, GPT2, NOM1, SRSF4, TCP11, MSR1, DNAJC27, NPY, PHTF2, SMARCC2, NAB1, HCN4, WNT6, ATRNL1, MTHFD1L, KCTD1, DOCK9, TGM6, MEF2D, ZNF90, TAC4, ROBO2, RCC2, ID1, RASSF6, HSF2, GJD2, RARB, RAI14, ELP3, PIEZO2, DGKH, TFAP4, HNRNPL, WLS, BBC3, REEP3, DNAAF10, TRIM71, AHNAK, PWWP2B, NTNG1, DST, ST3GAL1, ACAT2, PCOLCE, CFAP251, RUSC2, KIF13A, ABHD2, PTK7, CDCA5, SERTAD1, RBFOX2, AGRN, IGFL3, OGDHL, FAN1, MAGI1, HK1, EDN2, JARID2, FBXO7, TCF12, IL6, RAB23, RNH1, CELF4, COL14A1, TCF7L1, FOSB, A2ML1, SLC4A2, GJA5, CITED2, ANKRD60, MAFK, QPRT, NFATC2, HOXB9, CAMSAP2, PARVG, EBF3, HCAR2, ZZZ3, PDLIM7, DSC1, PRPF18, VAC14, PGM1, STAM, BANK1, ZFP36L1, SLC35F6, ESYT2, PTPRB, PRDM2, WHAMM, POTEA, BUD13, ZNF114, RAB35, PYGL, FTL, UBASH3B, SHROOM3, FGFR1, HPSE, MRPS18A, GLTP, SERPINE3, CUL2, MMRN2, RHOF, LUZP1, EHBP1, TBX5, RFC1, CCDC80, DBP, PIWIL4, ZNF804A, FBXL14, CTSC, PLEKHG3, GZF1, FZD5, ZDHHC21, SPACA4, MTMR10, LAMB2, ENTREP3, COX7A1, IKZF2, SMCO4, FOXQ1, SEMA3C, PDE4B, TRIM72, PBX3, CTNNBIP1, BCL2L2, HSBP1, SLC35A1, EEF2K, COXFA4L2, ESRP2, MMP24OS, GPAM, SOX14, EPHA2, ATF7IP, CCDC6, KLK10, RYR3, NMNAT2, PCGF3, CTXND1, UBE2N, CLINT1, TRIP6, SLC20A2, SLC35D4, RAI1, STC1, NTM, CCSER1, ELL, VGLL4, PLPP3, PTGS1, SMAD3, TPGS2, UBE2E2, DDX5, FAM114A2, LIMD1, NUDT2, DISP1, BTBD17, PTPRU, GLIS1, MAPKAPK2, CLCN2, RAB11A, CD200, HS6ST1, ANKRD33B, MCEE, RASGRF2, TSC22D1, SMIM18, GSTP1, PKDCC, STK31, TFAP2C, MYO9B, CFAP418, COL11A1, SPRED2, ANAPC4, CCSAP, SYNPO, C8orf34, ATXN7, TYW2, SEC14L5, ZCWPW1, ABCA1, PYM1, TNFRSF12A, ITGB1, MTM1, RUBCN, STK24, COL9A3, MAP3K7, SMOC2, CARM1, SYDE1, TMEM151B, LHFPL2, NR1I2, TBC1D22A, LHFPL6, HIF1A, ZNF160, NODAL, RBM20, EPHB4, TNNC1, ADGRL1, IRS1, MAP3K8, NUP210, RAD54B, PODNL1, ZNF367, GRHPR, ADCY10, KCNU1, MANEA, COL2A1, RIPK4, DENND2A, PIK3CB, EBF4, ARHGAP25, MOB4, JAM2, PIAS4, BCL10, PLXNB2, PPL, RPE65, FAM204A, SYT11, COL5A2, SERPINE1, URM1, DUSP4, RNASET2, TRMT9B, ST3GAL2, ARHGAP28, CREB5, ZMIZ1, COL16A1, PLEKHG4B, MYADM, ZNF608, ZDHHC11, PCED1B, FOXN2, LYN, EIF2AK4, ENO4, KCNMA1, CDC42EP1, SEMA6A, PDE7A, GRIN2D, SEMA4B, DLX4, LIPG, FYN, AASDH, ADARB2, KCNMB1, IGF2BP1, RAB11FIP3, TUNAR, PTBP1, DKK2, KLHL7, FGFR3, CXCL17, HS3ST5, SLC7A10, ARHGAP23, BCOR, POLR2B, COL13A1, FHOD1, FGFR2, SEMA4C, RPH3A, UBAP2L, NXN, BEND3, BEAN1, CAVIN3, MAN1C1, RGMA, DLGAP5, UBC, KDM2B, RPN1, PARK7, LASP1, STX7, FSCB, MYPN, TOM1L2, ETS2, SLC39A10, SLITRK5, GEMIN5, BICRA, TMEM238, PTP4A2, PRRC2B, COMMD9, ROBO1, TRIM32, GLOD4, DAW1, COL15A1, SLC9A8, KIAA1614, TMCC1, PRAG1, SPTB, SERPINE2, CDKN2AIP, KCNQ1, LMNB1, SLC14A1, GOLGA6L7, BLOC1S1, DMKN, PPM1A, KLF13, DLGAP4, GRHL3, IGFBP3, VIPR1, MKLN1, MCF2L2, NBAS, NPVF, AGK, NDUFB7, SAR1B, SLFN12, ADD1, MSX2, SH2D3A, MRPS17, OTUD1, DRD2, PLPP2, GABRG2, SEPHS1, PAK4, TGFBR2, AXL, GP6, REST, STX16, LMNB2, GRK7, GGTA1, FCRL5, SORBS1, SYDE2, SPEN, MYL10, TMOD3, NKX1-2, LCORL, SNTB2, L1TD1, ZP4, ANXA5, CAP2, PARD3, CARD14, PDZRN3, BPTF, FN1, URAD, CRTAM, FABP3, NMBR, MYH9, LHFPL1, ALDH1L1, KCNG1, INTU, CD82, CASP7, ZNF496, ARL4A, TMPRSS11E, CCNI, SLIT2, PIPOX, PPP1R2, PLA2G2A, CYP2C9
